Gene lists read by software from the paper's tables and supplementary files (Rummagene). Names were converted to human gene symbols, whatever the organism studied; row order is not kept.

Genes (17): APC, ATM, BARD1, BRCA2, BRIP1, CDH1, CDK4, CDKN2A, CHEK2, MLH1, MSH6, PALB2, PMS2, RAD51D, SMAD4, STK11, TP53
Column: CNCR-123-3732-s001.docx-1-Gene_s
Caption: Supporting Information Tables  Click here for additional data file

Paper: PMC5610604
